Source: Rummagene, which extracts columns of genes from supplementary tables. Genes are given as human symbols even where the study used another organism, and not in the table's order.

Genes (50): ONECUT2 TOGARAM2 VWA1 KCNJ12 CNTNAP3 CRCT1 HIP1R RARA ADGRB1 RSPH10B CD302 EPHB6 ALK FBXL18 LYZL1 DNAH3 ACSL5 SOX15 CAPRIN1 DDI2 MAOA IL33R SOX5 TRPV1 GNAZ UBE2W LRAT DIPK1B CES4A PTP4A3 MEOX2 MS4A15 SLAMF7 OAS1 SLC39A7 KCNN2 PSG5 GJB5 BBS9 FGD2 FABP4 KANK4 PAX7 SSX4 DHRS9 FGF12 LILRB2 FER1L5 FAM53B DTNA
Column: dddt-14-3099.nxml--Gene_Name
Caption: the two groups. The top 30 genes in expression change were listed and mapped (**Table 1**)  Micorarray Analysis of Gene Expression Changes Between Radiation and Rosiglitazone Plus Radiation in PANC1 Cells (Top 30)FABP4DHRS9SLAMF7EPHB6IL1RL1RSPH10BACSL5BAI1OAS1SOX5KAAG1GNAZKCNJ12C14ORF121MEOX2ALKSSX4UBE2WLRATFGD2LILRB2ONECUT2MIR630PTP4A3MAOAHIP1RCNTNAP3FGF12RARAC7ORF61Gene NameSLC39A7PSG5TRPV1BBS9MIR128-2CAPRIN1KANK4SCARNA22MIR33BFAM179ASOX15KCNN2CES8CD302DNAH3FER1L5FBXL18CRCT1FAM53BDTNAPAX7C16ORF54MS4A15LYZL1DDI2GJB5TTTY6BVWA1FAM69BC1ORF204

Paper: PMC7410396
